Paper: PMC10789066
Source: Rummagene, which extracts columns of genes from supplementary tables. Genes are given as human symbols even where the study used another organism, and not in the table's order.

Column: 12967_2023_4807_MOESM1_ESM.txt--Unnamed_0
Genes (288): CENPE, DCTN1, RBCK1, CTSC, NEDD4L, CDC26, PSMB9, UBOX5, PSMC2, DET1, PLCG2, SYK, CTSH, RNF19B, KIF3C, NPEPPS, NFYC, PSMD12, RBX1, PSMC6, KLRC1, SEC61A1, FBXO4, BTK, KIF22, FBXW8, CTSL, CREB1, SRMS, TTR, PSMB3, UBE2S, TNF, TRPC1, DTX3L, ITPR2, PIK3CG, SEC13, CUL7, SPSB1, KIR2DL4, NCF4, KLHL9, PSMB2, KLRC4, KIR3DL2, NCK1, TRIM11, UBE3C, UBE2L6, FCGR1A, CTSD, PSME3, KIR2DL3, PSMB4, MGRN1, PSMB8, KIR3DL1, UBE2H, FBXO44, TRIM37, RNF6, UBB, KLRC3, WSB1, PSMD11, RNF25, UBE2Q2, KIR2DS4, LNPEP, KLC4, DYNC1I1, RFX5, UBE2F, CDC20, UBA7, BLK, MRC2, CDC34, LGMN, RFX1, BLNK, UBE2N, KLK3, KIF2A, PIK3CD, PLCG1, TRIP12, PSME4, UBE2G1, KIF2C, PSMD4, ITCH, CD74, UBE2J2, RNF4, FBXO17, RPS27, DCTN4, DCTN5, UBE2C, MRC1, CBLB, CBL, FYN, TUBB1, LYN, SEC24C, KLC1, RNF123, NCF2, CD8A, UBE2R2, WWP1, DYNC1LI2, UBE2K, KLC2, KIF4A, PSME2, CUL2, RNF220, CD8B2, CDC16, DZIP3, CD4, KIR3DL3, PSME1, OCA2, UBE2Q1, UBE2D3, PSMC4, SOCS3, PSMB11, SH3GL2, DCAF1, FBXW7, CD79B, NFYB, PSMD1, CTSB, UBR2, KLHL21, PSMB6, DYNC1I2, DCTN2, DCTN3, RILP, UBE2Z, SKP1, UBE2D1, FBXO27, FBXO2, CD36, UBE2E2, KIF11, TRIM21, TRIM32, TRIM36, UBE2D4, NCF1, PSMD6, CTSS, ITPR3, PSMC5, DNM2, RNF34, LRR1, PSMB7, UBR1, TUBB4B, KIF2B, B2M, UBE2E1, TUBB6, STUB1, PSMF1, CTSK, KLHL13, UBE2G2, NEDD4, UBE2L3, CD207, PSMC3, PSMD8, TBXT, UBR4, CTSF, PSMD10, FBXW11, ELOC, SOCS1, CD19, CDC23, LARS1, PSMD5, PSMD3, CUL3, IFI30, KLRC2, UBC, SH3KBP1, PSMB5, BTRC, UBE2W, KIF15, DYNC2H1, PSMB10, SEC61G, RNF41, PIK3R1, TRIM63, DNM3, KLC3, KLHL20, RNF144B, PSMD2, SEC61B, BLMH, CTSO, PSMB1, UBE2E3, SMURF1, ITGB5, FBXO6, UBE2V2, SMURF2, HECTD3, FBXO3, PSMD13, CD8B, PSMC1, STIM1, CUL1, KIF5B, DYNC2LI1, KIR2DL1, UBE2U, RNF138, CUL5, UBE2D2, KIF23, PSMD9, IFNG, ZBTB16, UBE3B, UBE2B, RNF182, UBE2M, SPTBN2, DYNLL1, TRIM9, LRRC41, CYBB, CDC27, UBE2V1, KIF3B, UBE2O, DNM1, SOS1, IGLL5, ITPR1, UBE2J1, ELOB, RNF111, SPSB4, CTSV, TPP2, DCTN6, CTSE, TUBB3, SPSB2, OSBP2, SKP2, MKRN1, RCHY1, TUBB2B, KIF4B, VHL, PSMD14, HERC2, HUWE1, KLRD1, DYNC1H1, FZR1, SEC24B, PSMD7, SEC24D, TUB

Column: 12967_2023_4807_MOESM3_ESM.txt--Unnamed_0
Genes (55): CDH11, C11orf96, PRSS23, PLN, LTBP2, C3, COL5A1, RERGL, EFEMP1, MYH11, FBLN1, CTHRC1, CXCL14, ISLR, IGF1, RGS5, MFAP5, COMP, MRC2, FSTL1, COL8A1, IGF2, S100A10, ZBTB16, CPM, SULF1, CFD, MMP2, SFRP2, DIO2, POSTN, ITGBL1, PDGFRA, PTGDS, SERPINF1, SFRP4, IL32, CCDC80, LOXL1, CLDN11, SFRP1, VCAN, DPT, CYP1B1, CTSK, OGN, FGF7, PI16, CFH, MXRA8, IGFBP3, THBS2, LUM, MARCKS, COL10A1
